Paper: PMC6883077 (part 3 of 10)
Source: Rummagene, which extracts columns of genes from supplementary tables. Genes are given as human symbols even where the study used another organism, and not in the table's order.

Column: 41467_2019_12713_MOESM6_ESM.xlsx-flat_sets_of_top_genes-Unnamed_13
Caption: GE dataset of human DLBCL samples available at time of this analysis with 498 patients**3**  Supplementary Data 3
Genes (58): ACSL1, ADGRE2, ADM, AQP9, CCL11, CCL20, CLEC5A, COXFA4L3, CSF3R, CXCL1, CXCL2, CXCL3, CXCL5, CXCL8, EREG, FARSB, FCGR2A, FCGR3B, FPR2, FTH1, G0S2, GK, GREM1, HCAR3, HILPDA, HSPA1A, IER3, IL1B, IL1RN, IL6, INHBA, IVNS1ABP, MMP1, MMP10, MMP12, MMP3, MXD1, NAMPT, OSM, PLAUR, PPIF, PROK2, PTGS2, S100A8, SAT1, SLC11A1, SLC2A3, SOCS3, SOD2, SPP1, SRGN, STC1, TMEM158, TMEM190, TNFAIP6, TREM1, VEGFA, WNT5A

Column: 41467_2019_12713_MOESM6_ESM.xlsx-flat_sets_of_top_genes-Unnamed_14
Caption: GE dataset of human DLBCL samples available at time of this analysis with 498 patients**3**  Supplementary Data 3
Genes (6): DPT, EPB41L2, PNISR, TRIM14, YME1L1, ZCCHC8

Column: 41467_2019_12713_MOESM6_ESM.xlsx-flat_sets_of_top_genes-Unnamed_15
Caption: GE dataset of human DLBCL samples available at time of this analysis with 498 patients**3**  Supplementary Data 3
Genes (1022): ABCA2, ABCA6, ABCC9, ABHD5, ABI3BP, ABLIM2, ABLIM3, ABRA, ACACB, ACAP2, ACBD3, ACKR1, ACOX1, ACSL1, ACTA1, ACTB, ACTC1, ACTG1, ACTN2, ACTR3, ADAM28, ADAMTS18, ADAMTS9, ADAMTSL4, ADAP2, ADCY1, ADCY2, ADCY7, ADD1, ADGRD1, ADIPOQ, ADRA2A, AFF4, AGK, AGO1, AGPS, AHNAK, AHNAK2, AHSA1, AIF1, AKIRIN2, AKR1C1, AKR1C2, AMFR, AMPD1, AMPD3, ANAPC11, ANGPT1, ANK1, ANK3, ANKH, ANKMY2, ANKRD1, ANKRD13A, ANKRD39, ANO5, ANXA1, ANXA5, ANXA7, AOPEP, APBB2, APLP2, APOBEC2, APOD, APPL1, AQP1, AR, ARF1, ARF6, ARFGEF1, ARHGAP21, ARHGAP28, ARHGAP31, ARHGAP32, ARHGEF12, ARHGEF17, ARID5B, ARL1, ARRB1, ARRDC3, ARSB, ARSD, ARSG, ARX, ASAP1, ASB5, ASH1L, ASPN, ATF3, ATG7, ATL3, ATP1A2, ATP1B1, ATP1B4, ATP2A2, ATP6V1G1, ATXN1, AUTS2, AXL, BAG3, BAIAP2L2, BAX, BAZ1B, BBS9, BCAT1, BEND6, BEST3, BIN1, BLCAP, BLVRA, BRD7, BRI3, BRK1, BTG3, BTN3A3, BTNL9, C10orf71, C1QL1, C1QTNF7, C1QTNF9, C1orf198, C1orf21, C1orf53, C1orf54, C9orf72, CA3, CACNA2D1, CACNG1, CADM2, CALHM2, CALM1, CAND2, CAP2, CAPN2, CAPN3, CARM1, CASQ1, CASQ2, CAST, CAT, CAV1, CAVIN1, CAVIN4, CBX7, CCDC144A, CCDC3, CCDC80, CCDC9B, CCL23, CCM2L, CD209, CD46, CD58, CD59, CD93, CDADC1, CDC14A, CDC42BPA, CDC42EP2, CDH11, CDK13, CDK2, CDK7, CDK9, CEACAM19, CENPT, CEP112, CEP68, CFAP119, CFAP91, CFI, CFL2, CHADL, CHGB, CHIC2, CHMP1B, CHRNA1, CIITA, CKAP4, CKM, CKMT2, CLDN22, CMYA5, CNKSR3, COL10A1, COL11A1, COL12A1, COL14A1, COL21A1, COL8A2, COLEC12, COPA, COPRS, CORO6, COX20, COX6A2, COX7A1, CPEB4, CPNE2, CPNE3, CPQ, CRABP2, CREB3, CREB5, CRELD2, CRTAP, CRYAB, CSDE1, CSF1, CSF3R, CSNK1A1, CSPG4, CSRP3, CST3, CTBP1, CTNNA1, CTNNB1, CTNS, CTSA, CUEDC1, CXCL12, CXCL14, CYCS, CYREN, CZIB, DCAF6, DCLK1, DCN, DCPH1, DDX19B, DEF8, DENND3, DERL2, DES, DHRS3, DHX35, DIO2, DIS3L2, DLD, DMD, DMPK, DNAH12, DNAJA4, DNAJB1, DNAJB4, DNAJB6, DNAJC10, DNASE1, DOCK6, DPM2, DPY19L1, DSC2, DSE, DST, DTNA, DUSP26, DUSP3, DYNC1LI1, EDEM3, EEA1, EEF1A2, EEF2, EEIG1, EFCAB14, EHBP1L1, EHD2, EIF1, EIF2B1, EIF4E3, ELAC2, ELK4, ELL, ELN, ELOVL5, EMCN, EMP1, ENAH, ENG, ENSA, ENTPD1, EPB41L2, EPDR1, ERAP1, ESYT2, ETFDH, ETS2, EXD2, EXOC4, EXT1, EYA3, F13A1, FABP3, FABP4, FAF1, FAM110B, FAM120A, FAM13A, FAM162B, FAM186A, FAM3C, FANCC, FBLN1, FBN1, FBXL12, FBXO11, FBXO32, FBXO34, FBXO40, FBXW7, FCGR2A, FCN1, FEZ2, FGD4, FGF14, FGF18, FHIP2B, FHL1, FIBCD1, FILIP1, FIRRM, FITM1, FKBP14, FKBP1A, FLNC, FLT1, FMN2, FMNL2, FMO2, FOXJ2, FOXN3, FPR1, FRY, FST, FSTL1, FXR1, FXYD5, FYCO1, FYTTD1, FZD4, FZD8, G3BP1, GABARAPL1, GADD45A, GALNT10, GALNT5, GAPDH, GBE1, GCC1, GFPT1, GGA2, GGTA1, GHR, GIGYF2, GIT2, GK, GLCE, GLE1, GLI2, GLIS2, GNAS, GNB1, GOLGA3, GPHN, GPRC5B, GPX3, GPX4, GRB10, GRIP2, GSN, GTF2H1, H2BC11, H6PD, HADHA, HBP1, HCFC2, HECTD1, HEG1, HERC4, HERPUD1, HES1, HEXA, HHATL, HIBCH, HIPK3, HJV, HLA-B, HLA-DPA1, HLA-DQB1, HOOK3, HRH1, HS2ST1, HSPA6, HSPB2, HSPB6, HSPB7, HSPB8, HYCC2, ICAM2, IDE, IDH2, IFITM2, IFNGR1, IGF1R, IGFBP5, IGFBP6, IGFN1, IKZF4, IL6, IL6ST, IL9R, IMMP1L, INPP5B, INSIG1, INSR, INVS, IP6K3, IPO7, IQCK, IQGAP1, ITGA6, ITGA7, ITGB1, ITGBL1, ITIH4, JAM2, JPH1, JPT1, KANSL1, KBTBD12, KCNS3, KCTD11, KCTD4, KDM1B, KDM3A, KHSRP, KIAA0930, KIAA1217, KIDINS220, KIF1B, KIF1C, KIF5B, KIF9, KLC4, KLF10, KLF3, KLF4, KLF6, KLHL24, KLHL31, KLHL41, KMT2C, KRTAP9-4, L3HYPDH, LAPTM4B, LARP1B, LBP, LDB3, LEPR, LETM2, LHFPL2, LHFPL4, LILRA2, LIMCH1, LIMS3, LIPI, LMNA, LMO7, LMOD2, LMOD3, LONP2, LOX, LPAR6, LPL, LPP, LRFN3, LRP1, LRP10, LRRC15, LRRC2, LRRC32, LRRC39, LRRC8B, LRRFIP2, LRRN4CL, LTN1, LYPLAL1, LYVE1, MACF1, MACROD1, MAFB, MAFG, MAN1A2, MANBA, MAP2K1, MAP2K3, MAP3K2, MAP3K20, MAP3K8, MAP4, MAP4K3, MAPK1, MAPK8, MAST2, MB, MBNL1, MC5R, MCM9, MDFIC, MED13L, MED24, MEDAG, MEF2C, MFAP3L, MFAP5, MFSD1, MGAT4A, MGST1, MIB1, MKLN1, MLIP, MLLT11, MLXIP, MMP2, MMS19, MPDZ, MPHOSPH6, MPL, MPRIP, MPV17, MS4A6A, MS4A7, MSRB2, MSX1, MT-ND3, MT1X, MTCL2, MTSS2, MUSTN1, MYBPC1, MYBPC2, MYBPH, MYF6, MYH1, MYH14, MYH2, MYH3, MYH6, MYH7, MYH8, MYL1, MYL11, MYL2, MYL4, MYLK3, MYOM1, MYOM3, MYOT, MYOZ1, MYOZ2, NAMPT, NAV1, NBPF10, NBPF14, NBR1, NCALD, NCAM1, NCOA7, NCSTN, NDRG2, NDUFB2, NEB, NECAB2, NECAP2, NEK9, NES, NEURL1B, NEXN, NFE2L1, NFE2L3, NFIB, NFIC, NFYC, NIBAN1, NIBAN2, NLGN2, NME7, NNMT, NPDC1, NPR2, NQO2, NR1D2, NR1H4, NR4A2, NR4A3, NR6A1, NRAP, NRF1, NRP1, NRP2, NSD3, NUBP1, NUDCD1, NUDT4, NYNRIN, OAF, OBSL1, OGN, OMD, OR2A4, ORMDL3, OS9, OSBPL1A, OSBPL8, OSMR, OTUD1, OTUD7B, P4HB, PABPN1, PACSIN3, PADI2, PAFAH1B1, PALMD, PAM, PAPOLG, PARVA, PAX3, PCDH17, PCDHB1, PCDHGA3, PCDHGB7, PCDHGC3, PCNX2, PDE4D, PDE4DIP, PDGFD, PDK4, PDLIM3, PDLIM5, PDLIM7, PDXDC1, PEA15, PET100, PEX3, PFN1, PFN2, PGAP2, PHF20, PHKB, PI4K2A, PICALM, PID1, PIGF, PIK3C2A, PIK3CG, PIK3R1, PIP4K2A, PITRM1, PITX2, PKIA, PKN2, PKP4, PLA2G6, PLCE1, PLCL2, PLIN3, PLIN5, PLK1, PLK3, PLN, PLTP, PLXNB2, PMM2, PNPLA8, POLH, POLR2J2, POLR3A, POPDC1, POPDC3, PPARGC1A, PPDPF, PPDPFL, PPFIA1, PPFIA4, PPP1CB, PPP1R1A, PPP1R27, PPP1R3C, PPP2R3A, PPP4R3A, PPP6C, PRCC, PREPL, PRICKLE1, PRKAA2, PRKAR2A, PRPF18, PRR14, PRRG3, PRSS1, PRUNE2, PSAPL1, PSEN1, PSMC4, PSME4, PTK2, PTMS, PTP4A1, PTP4A3, PTPN14, PTPRG, PTX3, PURB, PXK, PXN, QKI, RAB11B, RAB18, RAB22A, RAB2A, RAB40B, RAB5A, RABEP1, RAC1, RAD50, RAD51B, RALBP1, RALGAPA1, RANBP2, RAP2A, RASAL2, RBFOX1, RBM24, RBM6, RBMS3, RBP7, RBX1, RC3H2, RCAN2, RETREG1, RETSAT, REV3L, RFFL, RGPD5, RHBDD2, RHBDF1, RHEB, RHOA, RHOJ, RHOQ, RHOU, RIF1, RIPK1, RNASE1, RNF115, RNF130, RNF145, ROR2, RPLP0, RPN2, RPS6KA4, RRAGA, RRAGD, RTN4, RUFY2, RUFY3, RUNX1, RYBP, RYR1, S100A1, S100A10, S100A13, S100A4, S100Z, SAA1, SAMD8, SBDS, SCARA5, SCARB2, SCHIP1, SCML1, SCN1B, SDHA, SDHD, SEC31A, SEL1L, SELENOP, SELENOW, SERINC3, SERPINE1, SERPINE2, SERTAD4, SFRP2, SFRP4, SFT2D1, SFXN3, SGCB, SGCD, SGCG, SGMS2, SH3BGR, SH3BGRL3, SH3GLB1, SH3PXD2A, SH3RF1, SHANK3, SHC1, SHCBP1, SHE, SHOX2, SIM1, SIPA1L2, SLC11A2, SLC16A6, SLC17A4, SLC17A5, SLC18A1, SLC18B1, SLC19A3, SLC23A3, SLC35F5, SLC39A14, SLC44A1, SLN, SMAD5, SMARCA4, SMG7, SMPX, SMTNL2, SMURF1, SMYD1, SNAPC5, SNRNP35, SNTB2, SOCS4, SOD2, SOD3, SON, SORBS1, SPAG9, SPEG, SPRED2, SPTB, SRCAP, SREBF2, SRF, SRGAP2, SRGAP2B, SRP54, SRRT, SSH1, SSR1, SSU72, ST3GAL6, STAC3, STAT2, STAT3, STAU2, STEAP4, STIMATE, STON2, STX2, STXBP5, STYXL1, SV2A, SVIL, SYCP2, SYNC, SYNM, SYNPO2, SYNPO2L, SYPL1, SYTL2, TACC1, TACC2, TAS2R16, TBC1D9B, TBX15, TBXA2R, TBXAS1, TCAP, TCEA3, TCP11L2, TEAD4, TENT4B, TGFBR1, THBS4, THY1, TIAM2, TIMM44, TJP1, TMBIM6, TMED10, TMED4, TMEM106A, TMEM127, TMEM14C, TMEM176A, TMEM182, TMEM230, TMEM259, TMEM43, TMOD1, TMTC1, TMX4, TNFRSF12A, TNFRSF21, TNFSF13, TNNC1, TNNC2, TNNI1, TNNI2, TNNT1, TNNT2, TNNT3, TNPO1, TNRC18, TOB1, TOR1AIP1, TPM1, TPM2, TPM3, TRAF3IP2, TRAM2, TRAPPC11, TRAPPC9, TRDN, TRIM2, TRIM42, TRIM56, TRIM63, TRIM8, TRIOBP, TRIQK, TRMT1L, TRPS1, TSC22D3, TSEN15, TSG101, TSHR, TSPAN13, TSPAN6, TSPAN7, TTBK2, TTC17, TTC3, TTN, TUBA1C, TUBB2A, TUBB3, TUFM, TULP3, TULP4, TWF1, TXLNB, TXNIP, UBC, UBE2H, UBE2QL1, UBE2Z, UBR3, UBR7, UBXN4, UGGT1, UGP2, UQCC2, URI1, USP13, USP32, USP34, USP53, UTY, VAV2, VCAN, VCPIP1, VKORC1L1, VPS35, VPS72, VPS9D1, VSTM4, WASL, WDR1, WDTC1, WIPF2, WIPI1, WNK1, WT1, XG, XIRP1, XIRP2, XRCC4, XRN2, YBX3, YIPF2, YIPF6, YWHAB, YWHAH, ZBTB37, ZBTB38, ZBTB43, ZCCHC24, ZDHHC2, ZEB1, ZFAND5, ZFHX3, ZFP36, ZFX, ZNF185, ZNF205, ZNF212, ZNF365, ZNF385D, ZNF394, ZNF423, ZNF438, ZNF462, ZNF503, ZNF532, ZNF579, ZNF688, ZRANB1, ZSCAN23, ZYG11B

Column: 41467_2019_12713_MOESM6_ESM.xlsx-flat_sets_of_top_genes-Unnamed_16
Caption: GE dataset of human DLBCL samples available at time of this analysis with 498 patients**3**  Supplementary Data 3
Genes (2024): ABAT, ABCB5, ABCD4, ABHD11, ABHD16B, ABHD17A, ABHD18, ABHD6, ABI2, ABTB1, ACAD10, ACBD4, ACOT11, ACR, ACSL4, ACSL5, ACSL6, ACSM2A, ACSS1, ACTA2, ACTG2, ACTL6A, ACTN1, ACTN3, ADAM19, ADAM29, ADAM30, ADAP1, ADCY1, ADGB, ADGRA2, ADGRE1, ADGRF3, ADGRL3, ADGRV1, ADH4, ADK, ADRA1D, ADSS2, ADTRP, AFAP1L1, AFF3, AFG1L, AGA, AGAP2, AGBL4, AGER, AGMAT, AGR2, AGXT, AICDA, AJUBA, AK5, AK7, AKAP1, AKAP4, AKR7A3, ALDH1L1, ALDH6A1, ALDOB, ALG3, ALKBH6, ALMS1, ALX3, ALX4, AMELY, ANAPC1, ANGEL1, ANKRD20A1, ANKRD24, ANKRD30B, ANKRD34A, ANKRD7, ANKS1B, ANP32A, ANP32B, ANP32D, AOC3, AP1S3, AP3M2, APAF1, APC, APLP1, APOA5, APOBEC3D, APOBEC4, APOC3, APP, APPBP2, ARAP1, ARG1, ARHGAP15, ARHGAP42, ARIH1, ARIH2, ARL10, ARL14EP, ARL3, ART4, ASB14, ASCL1, ASCL2, ASIC4, ASXL1, ATAD2, ATG10, ATG2A, ATG4D, ATOH1, ATP10B, ATP11A, ATP11B, ATP13A4, ATP2B2, ATP5F1E, ATP5MC2, ATP5PD, ATP6V0A1, ATP6V0A2, ATP6V1C2, ATP6V1G3, ATP9A, ATP9B, ATPAF2, AUH, AURKA, AVPR2, B4GALT3, BABAM2, BACH1, BAG5, BAK1, BBIP1, BCAN, BCAP29, BCAR1, BCL11B, BCL2, BCL2L11, BCL2L14, BCL2L15, BCORL1, BDH1, BET1L, BICDL1, BID, BIRC7, BIVM, BLVRA, BMP4, BOP1, BORA, BPIFB6, BRAP, BRAT1, BRCC3, BRD10, BRF1, BRINP2, BRIX1, BSPRY, BTBD8, BTRC, BUD31, BYSL, C11orf58, C12orf42, C14orf132, C14orf180, C16orf46, C18orf21, C18orf54, C19orf12, C1orf159, C1orf167, C20orf204, C21orf91, C22orf15, C22orf42, C2CD2L, C3orf38, C5orf22, C5orf34, C5orf63, C6orf141, C6orf89, C7, C9, CA1, CA10, CA11, CA6, CABP1, CABP2, CABP4, CACNA1D, CACNA1G, CACNB2, CACNG4, CACNG8, CACUL1, CADM1, CADM3, CADM4, CALCA, CALD1, CAMKV, CANT1, CAPN5, CAPNS2, CARD11, CARD14, CARMIL1, CARMIL2, CARNMT1, CARS1, CARS2, CASK, CASP1, CASP10, CATSPERG, CATSPERZ, CBS, CBX2, CBX4, CC2D2A, CCAR1, CCDC112, CCDC116, CCDC117, CCDC120, CCDC13, CCDC169, CCDC172, CCDC39, CCDC54, CCDC66, CCDC85A, CCDC87, CCDC97, CCKBR, CCL1, CCL21, CCL4, CCN4, CCND2, CCNDBP1, CCNQ, CCP110, CCR5, CCZ1, CD1B, CD1D, CD24, CD2AP, CD37, CD3E, CD5L, CD7, CD84, CD8B, CD96, CDC14B, CDC16, CDC20B, CDC25A, CDC42EP5, CDC42SE2, CDC6, CDH2, CDH22, CDH24, CDH7, CDHR5, CDK12, CDK5R2, CDKL1, CDNF, CEACAM8, CELF4, CELSR2, CELSR3, CENPI, CENPV, CEP152, CEP72, CERCAM, CERS6, CES2, CETN1, CETN3, CFAP100, CFAP20, CFAP44, CFAP53, CFAP61, CFAP68, CFAP74, CFAP92, CGA, CHAD, CHAMP1, CHCHD4, CHCHD5, CHCHD6, CHCHD7, CHD2, CHLSN, CHML, CHN2, CHPT1, CHRAC1, CHRNA3, CHRNB2, CHST11, CHST7, CHURC1, CIBAR1, CIDEA, CIMIP2A, CISD2, CIT, CLCN5, CLCNKA, CLDN10, CLDN16, CLDN4, CLEC12A, CLEC4M, CLMN, CLN8, CLP1, CLSPN, CLTRN, CLXN, CMTR1, CNDP1, CNGB1, CNNM2, CNOT2, CNOT4, CNOT6L, CNTN1, CNTN4, CNTNAP2, COA7, COL26A1, COL27A1, COPE, COPS2, COPS8, COQ2, COX11, COX7B, COXFA4L3, CP, CPA1, CPLANE2, CPSF4, CPSF6, CRABP1, CREB1, CREB3L1, CREBL2, CREBRF, CRH, CRISP2, CRYZL1, CSAG3, CSE1L, CSHL1, CSK, CT47A11, CTAG2, CTAGE9, CTDSPL2, CTH, CTNND2, CTR9, CTSS, CWC15, CWC27, CXCR5, CXorf51A, CXorf65, CYBA, CYCS, CYLC1, CYLC2, CYP11B2, CYP17A1, CYP1A2, CYP2A6, CYP2B6, CYP2C18, CYP2C9, CYP2E1, CYP2W1, CYP3A4, DACH1, DAXX, DAZ1, DBF4B, DBT, DCAF1, DCAF16, DCD, DCUN1D5, DDI2, DDOST, DDX3X, DDX49, DDX54, DDX55, DECR2, DEFB105A, DEFB121, DELE1, DENND1C, DENR, DERL1, DGCR2, DHFR2, DHX30, DHX34, DHX37, DHX57, DIAPH1, DIAPH2, DIPK1B, DIPK2A, DIRAS1, DIS3, DKK3, DLEU7, DLL3, DLX4, DLX6, DMAC2L, DMP1, DNAAF4, DNAH11, DNAH14, DNAH5, DNAH6, DNAH7, DNAH9, DNAJC15, DNAJC18, DNAJC4, DNASE1L3, DNHD1, DNM3, DNPH1, DOCK10, DOCK5, DOHH, DPPA4, DPY19L3, DRC7, DSCAML1, DSG2, DSN1, DTYMK, DUX4, DYNC2LI1, DYNLRB1, DYNLT5, DZIP3, E2F2, EAPP, EBF4, EBNA1BP2, ECD, EDA, EDDM3A, EDNRA, EEF1D, EGLN2, EHD4, EHF, EHHADH, EHMT2, EI24, EIF2B5, EIF3B, EIF3J, ELAVL4, ELF3, ELL3, ELOB, ELP6, EMG1, EML4, ENC1, ENOSF1, ENTPD3, ENTPD6, EPB41, EPB41L4A, EPB41L5, EPC1, EPHB3, EPOR, EPPK1, EPS15L1, EPS8L1, ERBB3, ERC1, ERCC6L2, ERICH3, ERLIN2, ERLN, ERMP1, ERN2, ERVK3-1, ESPL1, ESPN, ESR1, ESRRA, ESS2, ETFA, ETS1, EWSR1, EXD2, EXOSC2, EXOSC3, EXOSC4, EXTL1, EXTL3, EYA4, F11R, FA2H, FAAP20, FABP1, FABP2, FAM120A, FAM135B, FAM149B1, FAM161A, FAM161B, FAM162A, FAM163A, FAM169A, FAM199X, FAM216A, FAM222A, FAM227B, FAM236A, FAM24B, FAM3B, FAM3D, FAM86B1, FARP1, FARS2, FASLG, FASTKD3, FBLIM1, FBLL1, FBP1, FBP2, FBRSL1, FBXO2, FBXO3, FBXO41, FBXO9, FBXW12, FCAMR, FCER2, FCF1, FCMR, FCRL2, FCRL4, FDX1, FEZF2, FGB, FGD2, FGF1, FGF12, FGF18, FGF2, FGF22, FGF4, FGR, FHL2, FIBCD1, FIGN, FKBP1B, FKBP6, FLACC1, FLG, FLT1, FLT3LG, FLT4, FLYWCH1, FMR1, FNDC3B, FOXD4, FOXE1, FOXF1, FOXF2, FOXH1, FOXJ1, FOXL1, FOXN1, FOXP1, FOXQ1, FRAS1, FRMD4A, FRMD4B, FRZB, FSCN3, FSTL4, FUT7, FUT9, FXN, FZD3, GAA, GABBR2, GABPB1, GABRA5, GABRB2, GABRB3, GABRG1, GABRG2, GABRG3, GABRR1, GAD1, GADD45GIP1, GAL3ST2, GAL3ST3, GALNT13, GALNTL6, GANC, GAPVD1, GARIN5A, GART, GAS2L2, GATA2, GATA4, GATC, GATD1, GBP2, GBP5, GCHFR, GCM2, GDF11, GEMIN5, GFRA3, GID8, GIMAP2, GIMAP4, GIMAP5, GINS4, GJA10, GJD2, GLS, GLT8D1, GLYAT, GMEB1, GML, GMNC, GNAL, GNAQ, GNB5, GNG7, GNL1, GNL3L, GNLY, GNRHR, GOLGA2, GOLGA8A, GP1BA, GPBP1L1, GPC5, GPLD1, GPM6A, GPN3, GPR107, GPR161, GPR25, GPR27, GPRIN3, GPX2, GPX8, GRAPL, GRB7, GREM1, GREM2, GRIA4, GRIK4, GRIN1, GRIN2C, GRK6, GRM4, GRTP1, GSG1, GTF2E1, GTF2F1, GTF2IRD2, GTPBP1, GTPBP10, GTPBP8, GUCY1A1, GUF1, GYPA, GYPB, GYPE, GZMM, H1-7, H2AB3, H2AC15, HACD1, HACE1, HADH, HAGHL, HAL, HAUS2, HAUS5, HAUS6, HBZ, HCN1, HDAC11, HDAC6, HDAC8, HDDC3, HEPH, HERC2, HERC5, HERC6, HFE, HHLA2, HIGD2A, HIRIP3, HIVEP1, HIVEP2, HIVEP3, HLCS, HM13, HMBS, HMCN2, HMGA2, HMGB1, HNF4A, HNRNPCL1, HNRNPF, HNRNPH1, HNRNPU, HOMER2, HOXA10, HOXA13, HOXB1, HOXB4, HOXB8, HOXC5, HPCAL4, HPGD, HPS4, HRG, HRH3, HS2ST1, HS3ST3B1, HS3ST6, HSD3B2, HSF5, HSPB7, HTR1A, HTR1B, HTR3A, HYKK, IBTK, ICA1, ICAM4, ICOSLG, IDS, IFI35, IFIT5, IFNAR1, IFNAR2, IFNL2, IFRD2, IFT122, IFT80, IGF2BP1, IGFL2, IGHMBP2, IGK, IGLL5, IGSF9B, IHH, IL10, IL12RB1, IL17RA, IL17RE, IL1R2, IL20, IL21, IL25, IL2RB, IL3, IL31RA, IMMP1L, IMPG2, INHA, INHBA, INO80C, INO80D, INPP5J, INPP5K, INSL3, INSL5, INSM1, INTS1, INTS11, INTS5, INTS6, IPO9, IQCF2, IQCF3, IQCH, IQGAP2, IRF4, IRX2, ISM1, ISOC2, ISY1, ITGA1, ITGA2B, ITGB1BP2, ITGB4, ITIH6, ITLN1, ITPK1, ITPRID1, IVD, JADE1, JADE3, JAK3, JARID2, JMJD4, JRK, KBTBD4, KBTBD7, KCNA3, KCNC3, KCNE1, KCNE2, KCNIP3, KCNJ15, KCNJ9, KCNK3, KCNMB4, KCNQ3, KCNS2, KCNV2, KCTD16, KCTD2, KDF1, KDM2A, KDM4D, KDM5A, KDM5D, KDM6B, KHDC1L, KHDC4, KHK, KIAA1143, KIAA1958, KIAA2013, KICS2, KIF18B, KIF2C, KIR2DS5, KIR3DL1, KIR3DL2, KIRREL2, KLC3, KLF6, KLK10, KLK4, KLK5, KLRC3, KLRD1, KLRF1, KMT5A, KNG1, KNSTRN, KRI1, KRT222, KRT37, KRT40, KRT6A, KRT73, KRT83, KRTAP1-3, KRTAP10-12, KRTAP17-1, KRTAP7-1, KRTAP8-1, L2HGDH, L3MBTL1, LAMA1, LAMA3, LAMC2, LAMTOR2, LANCL3, LARGE1, LARGE2, LAT, LCE1B, LCMT1, LCN6, LCN8, LCOR, LCP2, LCT, LDAF1, LDB2, LELP1, LGALS8, LHFPL3, LHX5, LIG4, LILRA2, LILRA6, LIMD1, LIN37, LIPE, LLGL1, LMAN2, LMF1, LMNB1, LMO1, LMO3, LNX2, LOC389831, LPIN2, LRCH4, LRPAP1, LRPPRC, LRRC1, LRRC31, LRRC34, LRRC38, LRRC63, LRRC75B, LRRD1, LTBP3, LTBP4, LUC7L3, LYAR, LYPD8, LYZL1, LZIC, LZTS1, MAB21L1, MAGEA1, MAGEA3, MAGEA6, MAGEB4, MAGEC1, MAGEC2, MAGOH, MAGOHB, MAK16, MAL, MAML1, MAN2C1, MAOB, MAP2K5, MAP3K11, MAP3K6, MAP4K1, MAP7D3, MAPK11, MAPKBP1, MAPRE3, MARS2, MARVELD1, MAT1A, MAT2B, MATN1, MAZ, MBD5, MBNL3, MBP, MCAM, MCCC2, MCM10, MCM4, MCMDC2, MCOLN3, MCPH1, MCRIP2, MCTP2, MDFI, MDGA2, MEAF6, MECP2, MED17, MED18, MED25, MED28, MED4, MEDAG, MEI1, MEIOC, MEIS1, METRNL, METTL14, MFSD2A, MFSD6L, MGAT4B, MIA2, MIB1, MIB2, MICAL2, MICB, MICU3, MIGA2, MINDY1, MMAA, MMAB, MMP12, MMP16, MMP2, MMP24, MMP28, MNX1, MOGAT3, MON2, MORC3, MOSPD3, MPO, MPZL3, MRAP2, MRGPRX4, MROH8, MRPL34, MRPL4, MRPL50, MRPL57, MRPS10, MRPS11, MRPS12, MRPS22, MRPS7, MS4A3, MSH3, MSH4, MTA3, MTAP, MTCP1, MTDH, MTFP1, MTFR2, MTHFD2, MTHFD2L, MTIF2, MTMR8, MTO1, MTREX, MTUS2, MUC12, MUC17, MUC2, MVB12B, MVK, MYB, MYCBP, MYCN, MYEF2, MYL7, MYL9, MYLK, MYNN, MYO1B, MYO7A, MYOC, MYRF, MYRFL, MYSM1, MYT1, MZT1, NAA15, NAA16, NAA60, NAALAD2, NADK, NAGLU, NAGS, NANP, NBEA, NCEH1, NCOA3, NCOA6, NCR1, NDST2, NDUFAF3, NDUFS8, NEBL, NEDD4L, NELFA, NEURL1, NEURL3, NEUROD2, NFASC, NFATC4, NHLRC3, NIP7, NIPA2, NIPAL3, NKD2, NKIRAS1, NKTR, NLN, NMD3, NME5, NOA1, NOAZFP, NOBOX, NOC2L, NOC3L, NOL6, NOP14, NOP58, NOP9, NOS3, NOX1, NOX3, NOXA1, NPC1, NPM1, NPM2, NPRL3, NPY1R, NR1H2, NR2E3, NR6A1, NRDE2, NT5C1A, NT5DC3, NT5DC4, NTM, NTS, NUAK1, NUDCD1, NUDT14, NUDT5, NUFIP1, NUP133, NUP160, NUP210, NUP214, NUP35, NUP50, NUP98, NUSAP1, NXPH1, NXPH2, NXPH3, NYAP1, NYX, OGFOD1, OGFOD2, OGT, OIP5, OLFM1, OLFML2A, OMA1, ONECUT2, OPN1SW, OPN5, OPTN, OR10J1, OR1E1, OR1J2, OR2L2, OR2M4, OR7A10, ORAI2, OSBPL11, OSTM1, OTOF, OTX1, OXNAD1, P2RY10, PABIR1, PABIR2, PACSIN1, PAEP, PAFAH2, PAH, PAK2, PAK4, PAK6, PAPLN, PAPPA, PAPPA2, PARD3, PARP10, PARP3, PARPBP, PAX8, PBOV1, PCDH9, PCDHA9, PCDHAC2, PCDHGC4, PCNX1, PCYT1B, PDCD10, PDCD11, PDCD4, PDCL2, PDE10A, PDE11A, PDE4C, PDLIM4, PECR, PELI2, PER1, PET117, PEX14, PFKL, PGAP4, PGGHG, PGGT1B, PGLYRP4, PHF20L1, PHF8, PHKB, PIDD1, PIEZO2, PIGR, PIGT, PIH1D2, PIK3C3, PIK3R4, PIP5K1B, PIWIL2, PKD1L2, PKN3, PKP4, PLA1A, PLA2G12A, PLA2G4A, PLAC8, PLCE1, PLCXD2, PLD1, PLD4, PLEKHA2, PLEKHA8, PLEKHF1, PLEKHG2, PLEKHG5, PLEKHH2, PLEKHH3, PLEKHJ1, PLIN2, PLK4, PMM1, PMPCA, PNMA3, PNMA6A, PNPLA1, PNPLA5, PNPT1, POLD3, POLDIP3, POLE4, POLR1B, POLR1C, POLR1E, POLR1G, POLR2F, POLR2G, POLR2K, POLR2M, POLR3G, POP4, PORCN, POTEG, POU2AF3, POU2F2, POU3F1, POU4F3, POU5F1B, PPAT, PPFIA2, PPHLN1, PPIE, PPM1E, PPM1F, PPP1R12C, PPP1R1C, PPP1R3E, PPP1R7, PPP2R2C, PPP2R5B, PPP3R2, PPP6C, PRADC1, PRAMEF1, PRCD, PRCP, PRDM15, PRDM2, PRDM5, PRDM9, PRELID2, PRELID3B, PRF1, PRG3, PRH1, PRICKLE4, PRIM2, PRKAA1, PRKD1, PRM2, PRM3, PRMT2IP, PRMT6, PROSER1, PRP4K, PRPF19, PRPF38B, PRPS2, PRR23E, PRR35, PRR4, PRR5, PRR5L, PRR9, PRSS33, PRSS36, PRSS58, PRTN3, PSAT1, PSG2, PSMA2, PSMA4, PSMG3, PTCH1, PTEN, PTGER1, PTPN1, PTPN2, PTPN3, PTPRJ, PTPRT, PTPRU, PTPRZ1, PTRHD1, PURG, PUS1, PUSL1, PYGO1, PYM1, QKI, QRSL1, RAB26, RAB27B, RAB2A, RAB30, RAB38, RAB3C, RAB3IP, RAB40C, RAB43, RAB5IF, RAB7B, RABGGTB, RABL3, RABL6, RAD18, RAD51AP1, RAD51B, RAE1, RAG2, RALGPS1, RAP1A, RAP1GDS1, RASEF, RASGRP2, RASGRP4, RBM26, RBM27, RBM33, RBM48, RBM5, RBP1, RCC1L, RCE1, RCOR2, RDH13, RDH5, RDM1, RECQL5, REG1B, REG3A, REPS1, REPS2, RERE, RERG, RETNLB, REXO4, RFC3, RFC5, RFT1, RFX3, RGS14, RGS16, RGS22, RGS8, RGS9BP, RHBDD1, RHBDL3, RHOB, RHOH, RHPN2, RIBC1, RIMS2, RIOK1, RIPOR3, RIT2, RITA1, RMP64, RNASE7, RNASEH2B, RNASEH2C, RNASEL, RNF126, RNF138, RNF144B, RNF157, RNF2, RNF220, RNF31, RNF41, ROPN1, ROPN1L, RORA, RORC, RPIA, RPL13A, RPL17, RPL27A, RPL31, RPL37, RPL37A, RPRML, RPS10, RPS21, RPS6KB1, RPUSD1, RREB1, RSKR, RSPH3, RSPO3, RTEL1, RTN2, RTN4IP1, RTP3, RUNX1, RUNX3, RXRB, S100A2, SACS, SALL3, SAMD14, SAMD9, SAMM50, SAMSN1, SAP30L, SARM1, SATB2, SAXO4, SBNO1, SCAPER, SCARF2, SCD5, SCLT1, SCLY, SCMH1, SCN11A, SCN2B, SCN3A, SCNN1G, SDF4, SDHAF1, SDK1, SEC16B, SEC23B, SELENOH, SELENOI, SEMA7A, SEPTIN4, SERBP1, SERF2, SERPINB10, SET, SETBP1, SETD9, SF3A2, SF3B5, SFN, SFTPB, SFXN1, SGO2, SGSM2, SH2B1, SH2D1A, SH2D1B, SH2D3C, SHANK2, SHB, SHBG, SHFL, SHH, SHISA3, SHISA9, SIDT1, SIGLEC6, SIGLEC8, SIK3, SIRPB1, SIRT6, SIVA1, SKA3, SKIC8, SLAIN1, SLC11A2, SLC12A5, SLC12A9, SLC13A2, SLC13A3, SLC15A1, SLC17A7, SLC19A1, SLC1A2, SLC22A11, SLC22A16, SLC22A25, SLC22A31, SLC22A9, SLC25A11, SLC25A19, SLC25A2, SLC25A24, SLC25A32, SLC25A37, SLC25A42, SLC26A3, SLC26A4, SLC26A7, SLC28A1, SLC29A2, SLC2A13, SLC2A9, SLC30A10, SLC30A4, SLC31A1, SLC34A1, SLC38A4, SLC41A2, SLC43A1, SLC44A5, SLC50A1, SLC5A12, SLC5A5, SLC5A7, SLC67A2, SLC6A13, SLC7A1, SLC7A11, SLC9A7, SLCO2B1, SLF1, SMARCAD1, SMARCC1, SMCHD1, SMCP, SMIM13, SMIM24, SMOC1, SMPD3, SMR3A, SMTN, SMU1, SNAP47, SNAPC5, SNCA, SNCAIP, SNCG, SNIP1, SNRNP48, SNRPA1, SNRPC, SNRPD1, SNRPN, SNTB1, SNTN, SNUPN, SNX6, SOCS1, SOCS4, SORBS3, SORCS1, SOSTDC1, SOWAHA, SOX1, SOX11, SOX12, SOX13, SOX3, SOX6, SP110, SP140L, SP3, SP4, SPACA4, SPACA6, SPAM1, SPANXA1, SPARC, SPATA13, SPATA21, SPATA31C2, SPATA31F1, SPATA6, SPDEF, SPEF2, SPEM1, SPIB, SPIN3, SPINK1, SPMAP2, SPO11, SPRING1, SPRY3, SPRYD3, SPTA1, SPTBN4, SRCIN1, SRD5A3, SRFBP1, SRPK2, SRRD, SRSF10, SRSF11, SS18, SSB, SSU72, SSX2IP, ST6GAL2, STAG1, STAMBPL1, STARD7, STAT6, STK10, STK11, STK32A, STK4, STOML1, STRA6, STT3A, STX7, STXBP4, STXBP5L, SUGP1, SUGT1, SULT1A3, SUMO2, SVEP1, SWT1, SYCP1, SYCP3, SYK, SYN2, SYNGAP1, SYNRG, SYT14, SYT6, SYT7, SYTL5, SZT2, TACO1, TAF11, TAF1C, TAF1D, TAF2, TAF5, TAF6L, TAF9, TAGAP, TAP2, TAPT1, TARP, TAS2R10, TAS2R41, TAS2R50, TASP1, TBC1D17, TBC1D31, TBCD, TBX1, TCEA2, TCEAL9, TCF21, TCF7, TCF7L2, TCIM, TCP11L2, TCTA, TDRD6, TDRD9, TEKT2, TELO2, TENM4, TESMIN, TESPA1, TET1, TEX264, TEX38, TFDP1, TFDP2, TFF3, TFPI2, TGFB3, THAP3, THBS2, THOC2, THPO, THUMPD3, THYN1, TIA1, TIGD4, TIMCC, TIMM17A, TIMM29, TIMM8A, TIMM8B, TJAP1, TKFC, TLDC2, TLE1, TLK1, TLL1, TLX1, TLX2, TM2D1, TM9SF3, TMC7, TMED1, TMEM109, TMEM135, TMEM139, TMEM143, TMEM160, TMEM17, TMEM171, TMEM174, TMEM178B, TMEM198, TMEM213, TMEM232, TMEM267, TMEM268, TMEM40, TMEM43, TMEM50B, TMEM53, TMEM68, TMEM70, TMEM80, TMEM87A, TMEM8B, TMEM97, TMIE, TMPRSS3, TMTC1, TNFRSF14, TNFSF11, TNFSF15, TNFSF18, TNRC6B, TNXB, TOM1L2, TOMM70, TOP1MT, TP53RK, TP73, TPI1, TPM1, TPMT, TRADD, TRAPPC10, TREX2, TRH, TRHR, TRIL, TRIM14, TRIM15, TRIM38, TRIM41, TRIM48, TRIM50, TRIM52, TRIM62, TRIM65, TRIP13, TRIP6, TRMU, TRNAU1AP, TRO, TRPC4, TRPM3, TSC2, TSPAN17, TSPAN32, TSPEAR, TSPY1, TSPYL1, TTC21A, TTC23, TTC39A, TTC4, TTC5, TTF2, TTL, TTLL11, TTLL6, TTLL9, TUBAL3, TUBB1, TUBE1, TUSC2, TUT4, TYSND1, UBA5, UBAP2, UBE2I, UBE2M, UBE2NL, UBE2U, UBE4A, UBIAD1, UBN2, UBXN6, UCMA, UGT1A1, UGT2A3, UGT2B15, UGT2B17, UGT3A1, UIMC1, ULK2, UNC13C, UNC5A, UNC79, UNC80, UNC93B1, UQCC3, UQCC6, URB1, UROS, USP14, USP15, USP27X, USP28, USP3, USP46, UTP14C, UTP23, VAPA, VAPB, VBP1, VCF2, VIL1, VILL, VLDLR, VPS11, VSTM2A, VWA1, VWA3B, VWA8, VWCE, WBP11, WDR17, WDR33, WDR4, WDR43, WDR53, WDR5B, WDR7, WDR72, WDR73, WDR75, WDR77, WDR82, WDR89, WFDC12, WFDC8, WFDC9, WIZ, WLS, WNK2, WNT5B, WNT6, WRNIP1, WWC1, XAB2, XK, XPNPEP3, XPO5, XYLT2, YIF1B, YME1L1, ZBED1, ZBED2, ZBED8L, ZBTB10, ZBTB2, ZBTB24, ZBTB32, ZBTB35, ZBTB42, ZBTB7A, ZC3H11D, ZC3H8, ZCCHC8, ZCWPW1, ZDHHC1, ZDHHC15, ZDHHC18, ZDHHC21, ZDHHC24, ZFPL1, ZIC3, ZIC4, ZKSCAN1, ZKSCAN3, ZKSCAN8, ZMAT5, ZMYM2, ZMYM4, ZMYND12, ZNF101, ZNF107, ZNF143, ZNF160, ZNF174, ZNF175, ZNF207, ZNF215, ZNF224, ZNF226, ZNF230, ZNF248, ZNF260, ZNF268, ZNF276, ZNF283, ZNF296, ZNF33A, ZNF346, ZNF384, ZNF391, ZNF41, ZNF419, ZNF420, ZNF449, ZNF45, ZNF473, ZNF491, ZNF497, ZNF507, ZNF518B, ZNF530, ZNF543, ZNF548, ZNF550, ZNF552, ZNF555, ZNF577, ZNF585B, ZNF587, ZNF587B, ZNF589, ZNF592, ZNF605, ZNF613, ZNF621, ZNF623, ZNF639, ZNF668, ZNF674, ZNF681, ZNF692, ZNF71, ZNF717, ZNF718, ZNF740, ZNF746, ZNF777, ZNF780B, ZNF782, ZNF786, ZNF800, ZNF814, ZNF83, ZNF836, ZNF843, ZNF865, ZNF875, ZNF880, ZNF99, ZNHIT2, ZNRD2, ZRANB2, ZSCAN2, ZSWIM5

Column: 41467_2019_12713_MOESM6_ESM.xlsx-flat_sets_of_top_genes-Unnamed_17
Caption: GE dataset of human DLBCL samples available at time of this analysis with 498 patients**3**  Supplementary Data 3
Genes (138): AFF2, AGPAT5, ALOX5, ANGPTL1, ANKRD44, APLP2, ATP6V0A2, BACH2, BCL7A, BICD1, BICD2, BMP3, BMP7, BPTF, BRD7, BRWD1, CACYBP, CADPS, CAMK2D, CARMIL1, CCDC85A, CCNG2, CD24, CDK13, CNR1, CPSF6, CREBZF, CYP39A1, DEF8, DIP2C, DIS3L2, DNAJC10, DNASE1, E2F5, EMB, ENPP3, EPM2A, EZH1, FAM120C, FAM167A, FAM216A, FAM53B, FCRL1, FCRLA, GCSAM, GGA2, GLIPR1, GNA13, GNG7, GRAPL, GTF2I, HGSNAT, HMCES, HNRNPH3, HNRNPR, HRK, IFT57, JCHAIN, KCNA6, KIAA1143, LARS1, LHPP, LUC7L3, MDM4, MME, MSI2, MTRFR, MYBL1, MYEF2, NADK2, NAP1L1, NASP, NLRC3, NOL4, NPIPB3, PAIP1, PAIP2, PAWR, PCDH9, PCDHGA8, PCM1, PEG10, PKIA, PM20D2, PNN, PPP4R3B, PRICKLE1, PRKACB, PSPH, QRSL1, RALGPS2, RBBP4, RBM8A, RCSD1, RIMKLB, RNFT2, RNGTT, RRM2B, RRP15, S100Z, SCAF4, SCAI, SCLT1, SEL1L3, SERBP1, SLC25A27, SLC35E3, SMAD1, SMAD5, SMIM14, SMIM8, SOBP, SPAG16, SSBP2, STRBP, TAPT1, TASOR, TCL1A, TMEM108, TMEM156, TNKS, TPD52, TRIB2, UBR5, USP53, WASF1, WDR19, XKR6, YY1, ZCCHC7, ZFAND4, ZKSCAN7, ZMYM2, ZNF117, ZNF280D, ZNF385B, ZNF608, ZNF652

Column: 41467_2019_12713_MOESM6_ESM.xlsx-flat_sets_of_top_genes-Unnamed_18
Caption: GE dataset of human DLBCL samples available at time of this analysis with 498 patients**3**  Supplementary Data 3
Genes (103): ACTG1, ACTR3, ADA, ADAM8, AGPAT3, AHNAK, AHR, APOBEC3C, APOL2, ARHGAP25, ARHGAP31, ARPC2, ATP6V0C, B2M, BATF, BCL2A1, BCL2L1, BCL3, BHLHE41, BLNK, BTBD19, C2, CD44, CD58, CFLAR, CNN2, COL9A2, CSK, CTSH, CYSTM1, DPP3, DRAM1, EBI3, EFHD2, ELL2, EMILIN2, ENTPD1, ERAP1, ETV5, FAS, FCRL5, FLNA, FTL, GNG2, GPD2, GRN, GSK3B, HLA-A, HLA-B, HLA-C, HLA-DRB1, HLA-F, HLA-G, HSP90B1, IFITM1, IGF2R, IL21R, IRF4, LILRB1, LITAF, MARCKS, MCL1, MDFIC, MED13L, MGLL, MREG, NFKBIA, NFKBID, P4HB, PARP15, PCYT1A, PDIA6, PIM3, PKM, PLOD3, PPP1R9B, PRDM1, PSAP, PTPN1, RASSF4, RDX, RFFL, RNF130, RUNX3, SQOR, SQSTM1, SRGN, SSR3, SSR4, STAT3, SURF4, TCTN3, TGIF1, TICAM2, TNFAIP3, TNFRSF13B, TNFRSF1B, TPM4, TYROBP, UBALD2, VMP1, VOPP1, ZNF460

Column: 41467_2019_12713_MOESM6_ESM.xlsx-flat_sets_of_top_genes-Unnamed_19
Caption: GE dataset of human DLBCL samples available at time of this analysis with 498 patients**3**  Supplementary Data 3
Genes (77): BRD8, BZW2, CA3, CAV1, CAV2, CBX3, CCAR1, CCNA2, CCNB1, CENPK, CRYAB, CSE1L, CXXC5, DCAF13, DES, DNA2, EPS15L1, ERH, FABP5, FHL1, FOXP1, GAB1, GPN3, GYG1, GZMB, HELLS, HSP90B1, HSPB6, KIAA0040, KLHL23, KLHL41, KLHL8, LIMD1, MB, MCM4, MIEF1, MRPL3, MYBPC1, MYH1, MYH2, MYL1, MYL2, NAF1, NFATC2IP, NOP58, NRAP, PAXIP1, PDLIM1, PET117, PIGW, PIGX, PIM2, PLA2G2A, POLR3G, RBM24, RUBCNL, S1PR1, SEPHS1, SERBP1, SLN, SMPX, SORBS1, SSX2IP, SUB1, SYNPO2, TCF4, TGIF1, TNNT1, TNS1, TPM2, TPM3, TRA2B, TRIT1, YBX3, ZNF587B, ZNF777, ZNF804A

Column: 41467_2019_12713_MOESM6_ESM.xlsx-flat_sets_of_top_genes-Unnamed_20
Caption: GE dataset of human DLBCL samples available at time of this analysis with 498 patients**3**  Supplementary Data 3
Genes (58): ACTB, ACTG1, ACTR2, ADAM12, ALOX5AP, APOC1, ASAP1, ATP8A1, BMP2K, BPNT1, CAMKK2, CCDC144A, CD58, CD74, CPNE3, CSTB, DENND3, FGFR1, HLA-DMB, HLA-DRB1, IL40, ITGB2, ITPKB, LHFPL2, LMO2, MARCKSL1, MICAL1, MMP9, MOB3A, NEK6, NLRP4, NPIPB3, P2RY12, PACS1, PALM2AKAP2, PIP4K2A, PLEK, PLEKHF2, PRKCD, PRPSAP2, PTK2B, RAB8B, RCAN3, REL, RFTN1, RRAS2, SEL1L3, SLAMF1, SNX22, STAG3, SYNE1, SYNGR2, SYT17, TMEM119, TRAF1, USP12, WIPF1, ZMAT3
